Paper: PMC7898758
Source: Rummagene, which extracts columns of genes from supplementary tables. Genes are given as human symbols even where the study used another organism, and not in the table's order.

Column: 40168_2020_Article_994.nxml--Candidate_gene
Caption: regulators among genes selected in the AWM procedure, and these are listed in Table **3**  List of 47 key regulators revealed by the regulatory impact factors (RIF) analyses and their RIF1 and RIF2 scores, standardized association to the bacteria (Alpha_B) and protist (Alpha_P) diversity, phenotype of strongest association, pleiotropy, and number of connections in the PCIT-inferred networkPRDM15HOXD12ZNF514KIAA1549KLF7CREB3L2TFE3TBX15STAT1PURGssc-mir-371MTA3OSR2DBX1UNCXMYEF2GBX1ZNF134ZNF606SOX9KMT2CRUNX2ELF2ZNF322IRF2GTF2IRD1ZNF516NFE2L2NCOR1KLF14ZGLP1TCF4TP73ZNF782SALL1TOX3TRERF1MECP2SMAD4IKZF2ssc-mir-9817ZHX2ZNF282BAZ2Bssc-mir-29aNFATC3ZNF18
Genes (19): TNFSF11, TRIM2, RBAK, PHF11, RALGAPA2, EXOC4, ETAA1, VAPB, FBXW8, IFNLR1, TTPAL, SORCS2, CD36, RBM46, HNF4G, LRRK2, FANCA, NALCN, SCLY

Column: 40168_2020_Article_994.nxml--Regulator
Genes (44): TP73, KIAA1549, NFATC3, CREB3L2, NFE2L2, TFE3, ELF2, GBX1, PURG, STAT1, DBX1, SOX9, MECP2, SALL1, ZNF514, IRF2, KLF14, ZNF322, TRERF1, IKZF2, ZNF134, TOX3, MYEF2, MTA3, KMT2C, ZGLP1, PRDM15, ZNF18, UNCX, TBX15, ZHX2, HOXD12, ZNF606, ZNF282, KLF7, NCOR1, GTF2IRD1, OSR2, ZNF516, SMAD4, RUNX2, ZNF782, TCF4, BAZ2B

Column: 40168_2020_994_MOESM4_ESM.xls-PRDM15_target_genes-Gene
Caption: Additional file 3: Supplementary Table 2. List of predicted target genes with at least one TF binding site for STAT1 and PRDM15
Genes (157): EFEMP2, NOX4, CDH8, HBB, CTNNA3, HAO1, SLC27A6, TBC1D19, UBXN10, JAK3, MAN2A1, ARHGAP12, VPS13D, RELL1, HIBADH, MCC, NFIC, PRDM16, MMEL1, TAX1BP3, DPYSL3, NRIP3, TRPA1, ARL14EPL, CAVIN4, CDC23, PRR16, RNF4, BTG4, UHRF1, JAKMIP2, NAA11, SPATA17, PRKCG, FAM81B, ARHGEF12, ALDH1A2, SLC29A1, ADAMTS2, ADAMTS1, KCNN2, RAI14, NFAM1, LDLRAD3, SH3RF3, KIFC1, GAS7, TNFRSF21, HTR2A, STXBP4, APBB2, KLHL28, SBNO2, ADAT1, DPP3, RBP2, NAGA, CNTN5, LIFR, DHRS3, ZNF514, ZNF606, SAR1A, PLCB4, RRM1, E2F3, MFSD6, ALB, NRBF2, DAB1, PRIM2, CDHR2, EMB, GBF1, ACSL5, COX7C, SRRM1, MCM3, PLCH1, CDH11, ANXA4, HES7, PSMB9, BTBD2, CCP110, MOSPD1, DNAH7, ACTR5, ARHGEF7, SLC12A4, DLG1, COL11A2, IGSF3, TAF1A, PIK3R5, OLIG1, VSTM2A, RIN3, FCHO2, DHX36, OR51L1, KLHL20, TBC1D22A, FANCM, CERCAM, TMEM9B, ACSM5, PAMR1, CAVIN3, CHLSN, PRPF39, GRIN2A, CDK16, DYSF, NOL11, CAMK4, PPP6R3, PLPPR1, ANTXR1, CCDC87, VCAN, CDH13, DOT1L, GCLC, KCNQ1, KLF7, TEAD1, SEL1L3, PHAX, EPB41L3, FAM193A, RAB20, LHFPL3, WWC1, TMPRSS9, CNTNAP5, TIMM10, CYP46A1, REXO2, PPT2, DIAPH1, SKP2, MAB21L3, PDZD8, SLC20A1, CHST7, AMPH, INVS, ETF1, SLC44A1, ZNF41, KHDRBS2, AIDA, TUBGCP3, CPXM2, YTHDF2, GRM5

Column: 40168_2020_994_MOESM4_ESM.xls-STAT1_target_genes-Gene
Caption: Additional file 3: Supplementary Table 2. List of predicted target genes with at least one TF binding site for STAT1 and PRDM15
Genes (148): RCC1L, NADK2, RNF121, RBMS3, SGCD, TAOK3, KAT2B, C11orf71, TMEM161B, TMEM38B, STARD3NL, PADI2, CFAP77, CYB5A, POLR2G, DBNDD2, PRR16, ILRUN, LDHC, TBC1D19, PLCB1, HRH2, CHAF1A, MRPS23, GRHL2, RALGPS1, DSCC1, VCL, GMNN, COL4A3, DYTN, ERH, ADAMTS12, OXR1, PAX3, PTPRN2, ATG2B, REV1, SNTB1, PLPPR1, MSI2, NOL11, ZNFX1, MPPED1, MAML3, SHISA9, UBR5, GTF2I, CPT1A, DAB2IP, IPO7, GALE, ZFYVE16, MORN1, CCT6B, PABPN1L, PI4K2B, LMO1, PLCB4, RAI14, GPAM, USP8, TNFSF13B, MCM3, ZW10, SKP2, HTR2A, TMEM41B, BCAS3, ANKRD31, RRM1, GPC6, FUCA2, ENPP2, XPO6, GPR45, CCL2, SLC7A11, KCNK7, FNDC8, TGFBR3, COL3A1, DNAJB12, NAALAD2, HPS5, RCAN2, KCNK3, STMN2, ITGAM, CD28, NRCAM, NXF1, NAP1L4, RBP2, HEY1, AOAH, ZCCHC4, OMA1, DPY19L1, PHAX, MOSPD1, OR51L1, LMBRD2, ITPK1, FRMPD4, ABTB3, ARL15, P4HA1, CLPB, STUM, SLC39A9, PACS1, TEAD1, CNKSR3, APBB2, YTHDF2, RIC3, ZNF514, RASA1, PACC1, DCAF7, DHX36, ZDHHC13, EHHADH, UCHL5, POU2AF3, LEMD1, NFE2L2, SEL1L3, ADAM15, MMEL1, STK33, NUDT13, PRDM4, SUSD6, NEMP2, ABCA7, BRIX1, CBFA2T3, VPS37A, REXO2, COL14A1, TECTB, SLC22A15, MINDY1, ZNF606, AFAP1, IL7R

Column: 40168_2020_994_MOESM5_ESM.xls-Target_mRNAs-Unnamed_2
Caption: Additional file 4: Supplementary Table 3. List of predicted target genes with at least one TF binding site for microRNA ssc-mir-371
Genes (66): SEPTIN3, ZCCHC7, CACUL1, PKHD1, GAK, SCAF8, FOXP1, DSCC1, CNOT6, GINS3, PDS5A, ARHGAP28, PKP4, SLC25A27, CDC25C, TRMO, MSANTD1, GATAD2B, PIP5K1C, PRKCZ, TANC1, AHCTF1, CERT1, GNB4, ABAT, RRP15, DAB1, YTHDF2, PCGF3, AQP4, RHBDL3, E2F3, NDRG4, DHX32, KLHL20, REXO2, MAPK9, MSMO1, ZFR2, PPHLN1, FBXO32, SYT11, MMEL1, MAB21L3, PLCH1, VPS37A, SYNRG, NAGA, SRRM1, KHDC4, PARP8, CCNY, COX7C, UST, GPC6, EXOC6B, CXXC5, SYNJ1, WWOX, NEK10, EFNB3, ARHGEF7, ETF1, RTL4, WARS2, RHOBTB3

Column: 40168_2020_994_MOESM5_ESM.xls-Background_random_Target_mRNAs-Unnamed_2
Caption: Additional file 4: Supplementary Table 3. List of predicted target genes with at least one TF binding site for microRNA ssc-mir-371
Genes (46): SEPTIN3, RAB3C, MAN2A1, PLPPR1, AIDA, GPC4, NAGA, CACUL1, GBE1, COQ2, TP73, TECTB, SACK1G, TRMO, RRM1, CD101, LIMCH1, EXOC6B, REXO2, ANKDD1A, CCDC149, OPRM1, PPP6R3, STEAP3, ASPA, COL23A1, SYNJ1, KLHL29, PIP5K1C, MMEL1, THNSL2, TMC5, CDC25C, DCLK1, PCGF3, INVS, E2F3, FAM8A1, PDZRN4, IL6R, TDO2, MTHFD2L, GABRG2, RHOBTB3, CYFIP2, FAM163B

Column: 40168_2020_994_MOESM7_ESM.xlsx-Supplementary_table_5-Gene
Caption: Additional file 6: Supplementary Table 5. Overlapping QTLs confirmed in our study from the reported by Bergamaschi et al. 2020
Genes (27): MAPK10, ARAP1, SRSF4, MAPKAP1, NYAP2, ZNF37A, OLFM3, INVS, DAB1, DLG2, FCHSD2, LPIN1, TESC, CDKAL1, KIRREL3, MAB21L3, SLC22A15, PKHD1, PRDM15, PSMA1, SNTB1, IQGAP2, DCDC2, CNTNAP5, JAKMIP2, PPP2R2B, CHST11

Column: 40168_2020_994_MOESM8_ESM.xls-Supplementary_Table_6-Gene
Caption: Additional file 7: Supplementary Table 6. List of candidate genes previously reported as linked to microbial traits in mouse or human studies
Genes (200): TEKT5, RGS3, CACNA2D1, DLGAP2, DENND2B, KCNQ1, SPATA18, WWOX, ST6GALNAC3, CCNA1, TNFAIP8, NAV2, STMN2, RCAN2, NRG1, DLEC1, CNTN5, PTPRN2, YTHDC2, RIC8B, YY1, PDE3B, EXOC4, CDH13, CSMD1, CERS6, SNX29, GRIK2, IFNAR1, IDO2, ROBO1, ZNF687, PDGFRB, NXN, EPDR1, FOXP1, MSH3, MAP2K2, ZFAT, RAD51B, ZDHHC13, BANK1, MAPK9, EPHA4, HNF1B, RSPO2, CLEC3A, SLC24A4, GRID2, STPG2, ANO3, ARAP2, CDH12, SLC39A11, ZNF322, MAGI1, FBXL17, DPP10, GALNT14, LHFPL3, CCSER1, PLD1, KCND3, R3HDM1, MTUS2, COL21A1, REC114, WNT7A, ATP2B2, PDGFRL, NKAIN2, TPK1, NFYB, PARD3, RMI2, CTSL, LGI2, NINL, FHOD3, LRCH1, SLC39A8, SMARCA2, E2F3, A2ML1, ZFP36L1, DISP1, PRKAG2, FTO, PRLR, SYT17, DGKB, XYLT1, CTBP2, LRRC32, BRINP3, PFDN4, C10orf90, THSD7B, CAMKMT, ARID1B, GRIN2B, CDH8, SH3RF3, CTNNA3, TBX15, SORCS2, TOX3, AGAP1, NTF3, PARVA, TMEM132C, ULK4, CAVIN3, KCNE4, DACH1, SLC20A1, ESRRG, ELOVL6, RORB, KLHL29, HNF4A, PUM3, DLG2, KSR2, TGFBR3, OLFM3, TNR, MYOF, NAV3, AMPH, UXS1, CYTH1, MCMBP, CSF1R, NRXN3, MTA3, ATP8B4, KCNV1, UBE4B, PCLO, LRP1B, FRMPD1, LUZP2, CLEC16A, STARD3NL, IQCB1, ROCK1, PTPRM, PREP, NELL2, TEAD1, DAB1, SH2D4B, BBS9, C8B, ST6GALNAC5, ALG6, NAPG, RAB10, MET, MACROD2, GPR158, GALNT18, CFAP299, ADAMTS2, PPM1H, FARP1, PI4K2B, GHR, DCHS2, ITSN1, IFRD1, LDLRAD4, GRB10, NPAS2, NRSN1, CDH11, RBMS3, HLA-DRA, BTBD16, ABLIM1, ZNF385D, EBF1, ZNF536, ADGRV1, ZFPM2, PLD5, SLIT3, TLR4, NELL1, SPEF2, SH3TC2, EXOSC9, IL1R2, PCDH7, LSAMP, IL7, NECTIN3, CDKAL1, JAKMIP1
